Paper: PMC8425198
Gene lists read by software from the paper's tables and supplementary files (Rummagene). Names were converted to human gene symbols, whatever the organism studied; row order is not kept.

Column: jcav12p5999.nxml--Gene_Symbol
Caption: A total of 1**3**  22 identified proteins that bind to EPHB4 in OSCC cellsDBNLCALRCSDE1NR1H4RBM39SLC3A2TFRCADCY2ITGB4MBTD1TRAF4
Genes (11): CRYAB, RPL14, ECH1, RPL15, EIF5A, KRT6A, HMGB1, S100A6, ACTN4, EPHB4, CANX

Column: jcav12p5999.nxml--Gene_Symbol_1
Caption: A total of 1**3**  22 identified proteins that bind to EPHB4 in OSCC cellsDBNLCALRCSDE1NR1H4RBM39SLC3A2TFRCADCY2ITGB4MBTD1TRAF4
Genes (11): DBNL, CALR, TFRC, ITGB4, MBTD1, RBM39, NR1H4, SLC3A2, CSDE1, ADCY2, TRAF4
